Paper: PMC5041993
Gene lists read by software from the paper's tables and supplementary files (Rummagene). Names were converted to human gene symbols, whatever the organism studied; row order is not kept.

Column: oncotarget-07-26465.nxml--Genes
Caption: we found that MCF7 showed significantly higher levels of RET compared to T47D (Figure **1**)  Expression of members of the RET pathway in breast cancer cell lines: qualitative analysis of RET, its ligands and co-receptors in MCF7 and T47DRETGDNFNRTNARTNPSPNGFRA1GFRA2GFRA3
Genes (8): ARTN, GDNF, GFRA1, GFRA2, GFRA3, NRTN, PSPN, RET
